Source: Rummagene, which extracts columns of genes from supplementary tables. Genes are given as human symbols even where the study used another organism, and not in the table's order.

Genes (69): ABCA4 ABCA7 ACTL6B ADGRA3 ANKRD30B ARV1 ASXL1 BAX CD3G CEP295 COBLL1 COLGALT1 CRYBG3 CYP26B1 DCLK1 DDX11 DENND1C DNAH2 FBN3 GABRB2 GLYR1 GOLGA6L10 HOXB3 IGSF5 IGSF9B INF2 JAK3 KDM4A LRP1 LRP3 LRRC27 MAPK8IP3 MUC12 MUC16 MUC17 MUC19 MUC4 NAV3 NEFH NFATC4 NT5DC2 OR13A1 PCDHA5 PCDHB9 PCLO PDZD8 PHF20L1 PTPDC1 PTPRA QRICH2 SETD2 SLC23A2 SLC5A1 SPATA31C1 STAT5A STAT5B TENM2 TEX26 TMEM43 TP53 TTC28 TTN USP34 USP8 VEZT WNK2 ZDBF2 ZNF492 ZNF628
Column: 13000_2021_1173_MOESM1_ESM.xlsx-ST1-ST1_Common_somatic_mutations_of_9_MEITL_cases
Caption: Additional file 1

Paper: PMC8667391
